Gene lists read by software from the paper's tables and supplementary files (Rummagene). Names were converted to human gene symbols, whatever the organism studied; row order is not kept.

Genes (612): ADGRG6 CD302 TGFBR3 HBB PLA2G4A LCN2 RASL12 SOBP GALNT7 CXCL13 CAPN3 HLA-E NR4A1 PMP22 CCNB1 ANP32E H2BC5 FXYD1 SYNC VWF SLIT2 CD36 PIK3R1 TPBG UPK3B TNS1 LRRN3 NETO2 ADAM28 SEMA5A CHI3L1 PKIG DCN SRPK1 NUSAP1 GPI PHLDA2 DMD GAS6 NR4A2 PAICS IRAK3 HMGB3 ARRB1 MAFF KRT15 PLSCR4 TCF21 ZWINT PALMD CDO1 SLC35F6 GFPT1 DSP CAVIN1 CRIM1 SRD5A1 KAZN TNXB SLC6A4 CPA3 SESN1 HIGD1B TSPAN6 MMP7 ARHGAP29 GCNT3 OTULINL EPAS1 KPNA2 RECK KDELR2 RAB11FIP1 ITGA8 LGSN MAOA KRT8 C7 PLAGL1 TTK CEACAM5 DOCK4 MMP9 SH3BP5 PLOD2 EFNB2 TMPRSS11E SOCS2 FRY SLC27A3 ENTREP1 SLC39A8 EDN1 FOS SPARCL1 S100P PPP1R15A SPTBN1 EFNA4 FHL5 PTPRB TMEM47 SLC1A1 ANOS1 TMEM204 DPT ACKR1 GPM6A CCL14 ENO1 DNAJC12 ADAMTS1 IL6 PCYOX1 GIMAP6 STOM CDK1 CDKN2A HYAL1 EPB41L2 QPCT MARCO TEK RAPGEF5 CDKN1C ABCC3 SYNM ALDH1A1 CLDN4 CLDN22 MRPS17 CEP55 WFDC1 MIF IL7R SPINK1 NME1 ASPM LRRC32 DOCK9 HBEGF SLC15A2 WWTR1 RASIP1 DENND3 CAV2 TNFSF10 INPP5A PALM2AKAP2 GATA2 FMO2 ARHGAP6 AGTR2 PROS1 ADAMTS8 TFAP2A PCDH17 SYNPO MEIS2 RBP4 SFTPD MMRN2 DUOX1 ANXA3 F2RL1 GRK5 TRIP13 PTN GNG11 CENPF PRC1 NEBL DSG2 DIAPH2 ABCA8 SRPX2 CLU RRM2 LDLR SLC2A1 GPX3 SYNE3 GINS1 CLDN18 PAPSS2 NET1 SFTPC TRPV2 EMP1 FLRT3 SOX4 CYP2B6 PERP MYLK EML1 EFEMP1 PBK CPB2 THBD STK39 CD55 CXCL2 ID3 TIMP3 VEGFD TOX3 CD24 EDNRB CCNB2 NQO1 ETV1 DKK3 FAM107A ADRB2 LYVE1 CA4 COX7A1 CPD ADGRF5 TIMP1 PFKP COLEC12 CAT ADCY9 SLCO2A1 MECOM RTN1 STEAP1 ZBED2 ID1 ANXA8 FOSB FKBP11 CDKN3 SERPING1 RUFY2 MYL9 PDK4 TAL1 SOSTDC1 CDH1 ACADL AKT3 NTRK2 KRT19 KLF6 TPSAB1 POSTN TBX2 C5AR1 PECAM1 AHNAK2 MNDA CLIC5 CTNNAL1 IGFBP3 SMAD6 CAVIN2 ACP5 LMCD1 OLFML1 LGR4 NPR1 H2AC18 RGCC PTCH1 COL3A1 LTBP4 HPGD SECISBP2L GPM6B CYP24A1 JCAD HBA1 MME TCN1 TMPRSS4 NEDD4L WIF1 WASF3 ACACB DPYSL2 ID4 CDH3 PCDH9 CHRDL1 LMO7 SASH1 MTHFD2 GDF15 ABCG1 FEZ1 NDNF C14orf132 HS3ST1 PLPP2 CAMK2N1 PHACTR2 VIPR1 COL5A2 FAP JPT1 MDK PDIA4 SFTPB PLPP3 FBLN5 HMGA1 CAV1 RGS17 MEIS1 S100A4 COL11A1 CP GPR87 FOXF1 S100A2 MFAP4 PDZD2 NR4A3 NMU GMNN CYRIA P2RY14 CACNA2D2 LRRC36 FOXF2 SCGB1A1 DNAJB4 NEK2 ABLIM1 EXOSC7 DST MT1M PID1 RCC1 PCOLCE2 ICAM2 TPPP3 MARCKSL1 TSPAN7 DES TNC CLIC3 FXYD6 COCH SNX1 ECT2 NPR3 MUC16 LEPROT SYNE1 NFASC KDELR3 AGER A2M FHL2 KLF4 WFDC2 EOGT JAM2 IGF2BP3 PPP1R14B COL1A2 COMP PAIP1 KIF4A LIMCH1 SLC7A5 FABP5 HPRT1 BIRC5 CXCL3 PCP4 ALOX5AP AQP1 VSIG4 PTGER4 FGR FERMT2 ITM2A LDB2 SCG5 TGFBR2 UBE2S CNN1 ABCA3 ECM2 ITIH5 PRELP SVEP1 DLGAP5 CRYAB QKI IGFBP2 SEMA3G RAI2 ADH1B XAGE1B TACC1 SPAG4 OGN NEDD9 COL5A1 ADGRL4 CRABP2 CEBPD LMOD1 TYMS PMAIP1 AHNAK RAMP2 CDC20 ARHGAP44 AGR2 ZFP36 APOLD1 GMFG RAMP3 TNFRSF21 IL33 BCHE FGFR4 MAGEA6 KLF9 CFD FLI1 HLX RFC4 TMEM106B ARHGEF6 AGTR1 BOLA2 PCLAF EZH2 CFB KL MYRF GATA6 CST1 CD93 PIP5K1B CXCL12 INAVA BUB1B TNNC1 C4BPA SPOCK2 CLDN3 CD52 CALCRL STARD13 AOC3 CRTAC1 KCNK3 MMP12 ADAMTSL3 SORD WFS1 IL33R CD34 MRC1 GADD45B TMEM100 HSPB8 RGS5 KCTD12 PGC GGCT MYH10 MAD2L1 PLAU MAGEA3 NRGN GDF10 KAT2B SLPI SFN ATF3 EGR1 HYAL2 KIF2A APOBEC3B ERG KCNN4 KANK3 ALOX5 MCM4 GPC3 SNRK CKS1B PODXL BUB1 LSM5 SLK CBX7 EPCAM FCN3 SULF1 SRPX ZNF423 AQP4 THBS2 CXCL14 DUSP1 S1PR1 KLF2 GPRC5A TYROBP P3H2 CDH5 HSD17B6 MMP1 MXRA5 C1QB FBP1 ANGPT1 DNASE1L3 PLLP C1orf115 TPSB2 SSR4 MELK GREM1 LPL LAMA4 SLC7A11 BMP2 TPX2 PRDX4 FHL1 MACF1 ETS2 CADM1 F8 ELF3 AK1 FOLR1 GGTLC1 KANK2 HEG1 LAMP3 LMO2 RPS6KA2 COL1A1 DMBT1 CENPU FBLN1 CX3CR1 HLF CYP4B1 LHFPL6 KIF11 CLDN5 ZEB2 GOLM1 TIE1 CES1 SCEL FGFR2 SFTPA1 SPP1 SEMA6A PLA2G1B TBX3 TMT1A TFPI2 HOXA5 ALDH2 ATP2A2 GHR DPEP2 RRAS PTGDS MUC4 EMCN NRN1 SELENBP1 KCNJ15 ADARB1 RCAN1 SORBS1 LIMS2 PDLIM2 CLEC3B FABP4 CA2 BZW2 FEN1 ADIRF HEY1 MMP11 GCLC EEF1A2 DACH1 TOP2A EMP2 CEACAM1 ZBTB16 MYH11 COL13A1 ENG DLC1 OLR1 COL10A1 C1orf116 NDC80 UBE2C CCN2 STXBP6 COL4A5 VCAN
Column: Table3.xlsx-Sheet1-DEGs

Genes (607): CLIC5 SLC7A5 NEDD9 F8 EMP1 MRPS17 HYAL1 TNNC1 AGR2 MYH11 NPR3 VIPR1 H2BC5 CENPF FOXF1 ARHGAP29 NFASC DSG2 PAPSS2 ADARB1 SRPX2 CD36 CYRIA ID4 SCEL RAB11FIP1 DUOX1 TFPI2 DACH1 SERPING1 FLI1 CBX7 SOBP KDELR3 CD93 RUFY2 EPCAM ABCG1 INPP5A GMNN ACACB LDB2 LSM5 CX3CR1 SLC15A2 ID3 SH3BP5 TPX2 PECAM1 COLEC12 ELF3 ARRB1 WFS1 PPP1R14B FABP4 ITM2A PPP1R15A STK39 CAV2 SLC1A1 AGTR1 IL33 MIF SFTPA1 SLC39A8 MTHFD2 FERMT2 GHR ITGA8 ABCC3 COL5A1 GADD45B LAMA4 TMEM100 KIF4A PTN SECISBP2L DST MAOA CACNA2D2 MAGEA3 CRYAB ADGRF5 SASH1 COX7A1 CA2 KLF2 KAZN PRELP ASPM MEIS1 CDH5 HS3ST1 SORD TAL1 MMP1 RGCC STARD13 TCN1 RAMP2 HEG1 ALDH2 STOM SELENBP1 DPEP2 PAICS TPSB2 SPARCL1 PMP22 TMEM204 NDC80 COL3A1 TACC1 CLDN3 CD24 LGSN CYP4B1 THBS2 NRN1 DOCK9 TRPV2 COL4A5 ARHGAP6 FHL2 GREM1 CYP2B6 SOCS2 PALM2AKAP2 ENG GGTLC1 BUB1B GPR87 GATA6 MMP11 CFB DIAPH2 SNRK HPRT1 RAI2 FKBP11 CHRDL1 EOGT HYAL2 KLF9 C4BPA ACP5 FOLR1 CDH3 CENPU NEDD4L NUSAP1 EMCN CKS1B HBB DPT OTULINL QKI C7 FGFR4 TSPAN7 EZH2 CAV1 ETV1 C14orf132 MELK ABCA8 AOC3 NMU GCNT3 CST1 ICAM2 ZBED2 ENO1 SLPI PIK3R1 APOBEC3B SOSTDC1 BOLA2 CP ANGPT1 TNS1 MFAP4 FOXF2 EPB41L2 JAM2 SPINK1 HIGD1B KPNA2 DLGAP5 S100P TMT1A CDO1 TFAP2A ADH1B AK1 DPYSL2 GALNT7 KCNK3 RPS6KA2 ETS2 AKT3 MCM4 LRRN3 COL13A1 PLAGL1 C1orf115 SLC7A11 DKK3 XAGE1B OGN NRGN RGS17 IL33R SPAG4 CLDN18 AQP4 MNDA TMPRSS11E EML1 PTCH1 PRDX4 UBE2C SLIT2 EFNB2 SYNE3 PIP5K1B CDKN1C CD34 DUSP1 TOX3 TCF21 ALOX5 TNFSF10 CEACAM1 PLPP2 IL6 PALMD MEIS2 TYROBP GRK5 CRTAC1 PLPP3 CLDN22 ADGRL4 HPGD CLIC3 TTK RRM2 TOP2A SRD5A1 MDK RAPGEF5 BIRC5 MYH10 A2M PLA2G4A SFN MMP9 EDNRB GIMAP6 MAGEA6 STXBP6 CLU RGS5 DENND3 PFKP EFNA4 SYNPO FBLN5 CEACAM5 COL5A2 MME TMEM106B ZEB2 GINS1 LRRC32 UPK3B KLF4 UBE2S KCTD12 LPL GOLM1 MAFF SCGB1A1 FOSB TRIP13 PCDH9 NR4A2 CEBPD SMAD6 MMP12 FXYD1 PLOD2 ADAMTS8 HSPB8 TPSAB1 ALOX5AP KIF2A IGFBP2 WFDC2 PDK4 SORBS1 AGTR2 NTRK2 TNFRSF21 PKIG PDIA4 CDK1 SLCO2A1 TNC ENTREP1 KRT19 MYRF ERG VCAN TIMP1 CXCL14 PLLP NDNF ZWINT FBP1 FBLN1 EEF1A2 DMD P3H2 CD55 RASL12 ITIH5 SFTPC RAMP3 CA4 CTNNAL1 EDN1 CXCL13 FCN3 RASIP1 S1PR1 MXRA5 FEN1 DNASE1L3 EPAS1 KIF11 RBP4 NETO2 IGFBP3 AHNAK2 AQP1 FEZ1 DES COL1A2 FGFR2 CLDN4 SEMA3G TIE1 ARHGEF6 ADIRF HBEGF HLX ABLIM1 SVEP1 PCOLCE2 TSPAN6 RRAS ACKR1 CYP24A1 TPBG EFEMP1 SLC27A3 ADCY9 CAMK2N1 DNAJB4 FHL1 TYMS NQO1 IGF2BP3 GATA2 SESN1 SULF1 DCN TEK RECK COL1A1 SLC6A4 PTGER4 GPM6B CAVIN2 LIMS2 MARCKSL1 LGR4 MUC16 CHI3L1 ALDH1A1 RCAN1 ZNF423 FAM107A FABP5 KRT8 S100A2 PLA2G1B C1orf116 PLSCR4 PCDH17 CDKN3 HLF HEY1 PCYOX1 BZW2 MECOM DNAJC12 HBA1 ECT2 COCH HSD17B6 GPX3 ECM2 SLK PCLAF PODXL GAS6 FXYD6 VSIG4 SPP1 JPT1 MT1M TPPP3 HMGA1 LTBP4 MRC1 ADRB2 KANK2 LMO7 TMEM47 MARCO DLC1 CES1 GGCT TMPRSS4 SRPX TBX2 WASF3 KCNJ15 FHL5 MYL9 CLEC3B GDF10 CADM1 CALCRL STEAP1 CDC20 C1QB CNN1 CCNB1 CRIM1 AGER CPB2 MMRN2 COL10A1 SOX4 TBX3 THBD SRPK1 PHLDA2 CD52 MAD2L1 NR4A1 CPD GFPT1 PDZD2 PDLIM2 KRT15 GPC3 PTPRB LMO2 HOXA5 SLC2A1 COL11A1 NPR1 ATP2A2 SCG5 SYNM GCLC GPM6A S100A4 NET1 FRY CLDN5 ADGRG6 MYLK LMCD1 PMAIP1 KLF6 MUC4 TIMP3 P2RY14 NEBL GDF15 QPCT CXCL2 WFDC1 FOS GMFG POSTN SYNE1 PGC PRC1 VEGFD WWTR1 GPRC5A SYNC SFTPD CCL14 PCP4 LYVE1 AHNAK ATF3 CAVIN1 CDKN2A ZFP36 ANP32E RFC4 LDLR CXCL12 FMO2 CDH1 IL7R PHACTR2 FAP KAT2B COMP LIMCH1 H2AC18 VWF PID1 CFD NME1 PERP ADAM28 EMP2 SEMA5A ADAMTSL3 LRRC36 NEK2 KCNN4 CAT ANOS1 CCN2 MACF1 CD302 OLR1 ABCA3 KL INAVA PLAU CRABP2 GPI NR4A3 RCC1 WIF1 SPTBN1 LAMP3 PROS1 DSP KANK3 DMBT1 ACADL ZBTB16 HMGB3 CEP55 SPOCK2 FGR JCAD LHFPL6 PAIP1 PBK BCHE C5AR1 ID1 PTGDS F2RL1 RTN1 CCNB2 LMOD1 CAPN3 MMP7 OLFML1 ANXA8 ARHGAP44 FLRT3 SEMA6A SFTPB APOLD1 KDELR2 SSR4 CPA3 TGFBR2 BMP2 SNX1 EGR1 ANXA3 BUB1 GNG11 CXCL3 TGFBR3 ADAMTS1 LCN2 IRAK3 DOCK4
Column: Table3.xlsx-Sheet1-intersection_genes

Paper: PMC11499140
